Paper: PMC11909883
Source: Rummagene, which extracts columns of genes from supplementary tables. Genes are given as human symbols even where the study used another organism, and not in the table's order.

Column: 40364_2025_756_MOESM2_ESM.xlsx-Table_S2-gene
Genes (1517): TM4SF1 SRSF7 IRX2 HYOU1 CD2 WNK1 BBLN WARS1 CCND1 PHLDA3 JUN TRAF3IP3 EIF1AX ADGRF5 SHD ETS1 ANP32E ST13 AK1 C16orf89 EPS8 ACAD8 FKBP1A PRRG4 SCAMP5 CRYBG1 VDAC2 G0S2 ACP5 C1QA DNAJC4 CCDC186 PHEX RCN1 HLA-DRB5 CD37 TMEM63A MRPL24 CD3G HMGN3 CCL4L1 DHCR24 P4HB LRRC59 MIF TAF1D MAT2A SPCS1 S100P TMEM50A RBM39 MT-CO2 ARRDC3 LPL CCL4 TASL DTYMK PSMA4 PLAAT3 PTPN6 PTP4A1 ATP5MK VCAN FCGR1A COTL1 PSMD8 PNPLA6 SYNE2 HMGB2 CIT SWAP70 PNP CD2AP PGRMC1 SCT MEF2C CTTN IL16 KDM6B COPE SPON2 HMGB3 PPM1K CAPG KLRB1 NOP53 GCC2 A1BG ZBTB38 SLC39A1 PSMA6 EHD1 S100A12 METTL9 PSMA2 BCL11A CD83 VASP KRTCAP2 GNAS ERO1A ANP32B HLA-DMB ZNF90 GZMK SERPINA1 SAMSN1 GAPT VPREB3 SULF2 GYPC ARHGAP15 IL3RA SNRPB NSD3 ATP5F1E ABCG1 PFDN2 COX20 MACF1 PHF14 TNNT1 RNF13 EFHD2 RAC2 LIPA NKG7 GPR183 AP3S1 TCF7L2 VEGFA EIF2AK4 P2RY14 TBCA HADHB OST4 RNH1 GGNBP2 FOLR1 RHOG ISCU XBP1 HLA-DQA1 CD68 TRIR SPINT1 TENT5A CREM NOP10 SH3BGRL NDUFAB1 HLA-DMA LPP EIF3E NDUFB5 TIMP2 MNDA IGSF6 RSL1D1 GLRX3 EVI2B CCDC88A EPCAM RBBP4 ELL2 MGST3 TUBA1A RPS26 CLEC4C SEC11A PEBP1 RAB25 SMIM22 FYB1 HSD17B11 NAAA LAG3 LILRA5 HNRNPAB PGM2L1 TMCO1 GADD45G S100A8 GSTP1 CLEC10A PPP1R14B SYK STX11 KRT8 RUNX2 TYMP PNPLA8 TCF7 CD55 KLF2 SNX3 SLC25A37 PNRC1 SACK1A SELENBP1 CD9 ITM2C IDH3A GPD1 DUSP4 GPATCH4 BTG3 C6orf62 CNN2 CNIH4 TOMM20 CD48 LRP1 PGGHG ANPEP JUP PMAIP1 ATP5IF1 DDR1 MS4A6A SMCO4 NUPR1 TOR1AIP2 COX8A C2 NEU1 MPC2 INPP4A LRRFIP1 HLA-E ST6GALNAC4 CCL4L2 SRRM1 AQP9 TUBA1B MYO1G PTTG1 NKTR LAPTM4B RGS1 SSB CLK1 EMP1 LACTB2 PARP8 H3-3A PSMB5 CSF2RB SELENOK COA4 DYNLL1 CD69 TXN MAL2 MCOLN1 LAIR1 SCGB3A1 H2AZ1 HERPUD1 CLIC2 ATP5PB CCT8 HLA-DQA2 FKBP4 TPM4 KLF4 B3GNT7 PDCD5 CES1 AIF1 SF1 SSR3 PSMB8 BLVRA TRA2A STEAP4 SERPINB6 CDKN1A POLB TFPI ATP5F1A CPNE3 CD163 ATP5PF TXNRD1 PAG1 PHACTR1 NR3C1 UTRN AGR2 HSPD1 LMNA PRDX2 DRAP1 SLC3A2 PNOC RTN3 CYCS RRM2 CD3D UBE2D2 ATM PLD3 JMJD6 DOK2 HNRNPA2B1 STAT3 LSM4 IARS2 RHEB KLRC2 TTC19 PPP1CA NPM1 PERP OGA CCDC50 CNPY2 UBE2J1 RAB5C HLA-DRA ZC3H12A LRRC25 H2AC25 CHCHD10 CITED2 EIF5 NME1 ASPH OAT PAXX FGR CIAO2A NDUFB2 MKNK2 APLP2 CD81 PCOLCE2 S100A14 MBNL1 NBEAL1 ALOX5AP KDM2A HSPH1 ATP6V1F IGFBP4 TUT4 ALDH2 SQSTM1 ATP6V0E1 LIME1 PPA1 CHD1 DUSP5 IFITM2 TFPI2 ISG15 GMFG PMP22 C19orf38 PGK1 FCN1 SKP1 PIGR ACTN1 IRF8 FPR1 HMGB1 MYL12B FOSL2 NDUFB4 RAB7A GCHFR UGCG FAM177A1 TCF4 MKI67 ITGA4 NKX2-1 HLA-DOB CALM3 FCER1G THEMIS2 SSBP1 DNAJB1 SPINT2 PRSS8 TPM2 COX7A2L EIF3H NR4A2 EPC1 MTSS1 BPTF APRT SRSF2 C1orf54 GADD45B HFE NCOR2 TRMT112 ARL4C PHLDA2 LMO7 GNAI2 SMPD3 TGIF1 PLSCR1 OSTC SMC4 LSM7 MCEMP1 NIBAN3 COLEC12 CTSZ ATP6V0D1 SUMO2 NDRG1 RPL22L1 DCK LDLR TXK TSC22D3 EIF1B FNBP1 SRPK1 MT2A GZMB MPEG1 CCN1 MLF2 AHNAK CHTOP NFE2L2 SEPTIN11 PRKCB TOB1 SMIM5 ATP13A3 RTN4 RAB13 RHOB CERS6 CRIP1 GNG5 PFKFB2 ELF3 SPIB HSBP1L1 PTPRCAP VDAC1 DSTN MRPL14 C1QC LCP2 CFP CXCL8 ELOB IQGAP2 CDK1 CIRBP SRD5A3 MT-CO3 LAMP2 PLD4 SERPINB9 MYO1F MS4A1 PSME2 SRP14 RAB2A HOOK2 SNRPD1 NGLY1 EIF4B PSMB3 KIF22 EHF CARD11 PRF1 BASP1 DNASE2 JUND TMA7 LDLRAD4 LAPTM4A CD14 SQLE SRSF5 EEF1D CXXC5 PRKCA SRSF11 H1-4 FABP5 TUBB VPS28 PYCARD STK4 HNRNPU EEF1G OSBPL8 CAMK4 NUCB2 THBD CRABP2 LPAR6 MT-ATP6 RPL12 PAX5 RPS20 BHLHE41 NME2 IGFBP2 CDKL2 SNRPD2 SELENOT CTSL PRDX6 HBA2 LRP10 TK1 COX6C TAX1BP1 RALGPS2 EIF3L BAIAP2 ECH1 PPDPF HIF1A GLIPR2 CYFIP2 KLRG1 NAP1L1 ATP5F1D NDUFB3 RGS2 MYL12A RNPS1 SLC15A3 AXL UQCR11 NEDD9 RNF149 MRPL36 POLR2J3 M6PR CHD3 KLRD1 LTAP1 INTS6 TNFRSF10B C11orf58 C1orf116 HP1BP3 ALG2 ZFP36L2 GNG7 AKNA LGALS3BP AKAP9 POU2F2 TRABD ACSL3 CD22 DPP4 SQOR CXCL17 DUSP2 DIAPH1 CD46 TLN1 ERN1 GHITM MICOS13 SPOCK2 NOPCHAP1 AAK1 BLOC1S1 GRINA EMB GK TYROBP CD74 FAM3C ACSL1 ASAH1 CSF3R TNFRSF13C ITGA3 TLR7 RSRC2 TIMM13 CLN8 ATP6AP2 HLA-B KLRK1 AFF3 DNASE1L3 CCL3 PRP4K TRA2B BNIP3 CAPN2 SPN CLEC9A ITPR3 PPP1R14A CD79A PTMS TMEM109 RBL2 CEBPB IL7R PPP1R15A NACA2 SON SIDT1 NCOA7 RNASE6 SMIM14 ARHGAP24 EBNA1BP2 UBE2L3 METRNL TSPAN13 PARK7 DAAM1 NPEPPS COMT SFTPB VEGFB SYNGR2 TMPRSS2 IER2 WDR83OS NAMPT MPZL1 TXNIP SFT2D1 HM13 HNRNPUL1 SLC38A1 IRF4 DPM2 HCST UQCRQ DECR1 VAPA MX1 GRB7 COX7B MT-ND3 LY96 SPTSSA LMO3 TPI1 CSTA SYNE1 MAPKAPK2 BLNK PDLIM1 SUB1 CD44 WDFY4 MAP3K8 TMC5 FUT7 RMDN3 COPS9 AP1S2 COX6A1 CD99 ERBB3 CAPZA2 ID2 BSG UBE2C TGM2 IVNS1ABP ARGLU1 CXCR3 PILRA MAP3K13 ANKRD11 ENY2 NDUFB8 SERPINH1 HMGN1 SAMD3 EMP2 TMEM230 RNASEK CCR7 PTPN13 GSTO1 HLA-DRB1 EIF4A2 BIRC5 RGCC BID AKR1A1 RAB7B ZNF706 CAT AHI1 LRPAP1 CD247 KLRF1 RAN MCM7 MICOS10 FABP4 BAG3 ATP5F1C COL1A1 ATG101 FDPS PEA15 ZNF683 PLAC8 DAPP1 ICAM1 BEST1 CXCL2 CD79B TOP2A SEPTIN6 VPS37B HIGD1A CKS1B SNX2 DPP7 FGL2 RNASET2 PSMA5 CADM1 CCNL1 MRPL57 C1QB HSPB1 PRDX5 ABCA3 CELF2 IFRD2 NLRP3 MZB1 TMED2 MARCO S100A9 HVCN1 SELENOH TNRC6B RASD1 NCF2 HSPE1 GAS6 COX5B SNX9 FBXW5 FAM133B HSPA1B CYRIA SNRPG LY86 OCIAD2 OFD1 SERP1 GABARAP SLC20A1 TMEM258 TWF2 GPNMB COX14 RPS28 JCHAIN AHR PPIC GPRC5A CHD9 SPI1 IL2RG OLR1 GM2A GPX4 LMAN2 RPL36AL MEGF9 KIF2A ERCC1 NEDD8 LGMN MYO6 TFRC CRYM TM9SF2 FCHSD2 MYC CCS EGLN3 MT-CYB LDHA CACYBP CD151 PNISR S100A4 CKLF ATP5MF SCD CYB5A SSR1 MAN2B1 SEPTIN9 PDIA4 IL32 ARF1 APOE CLDN3 ATF3 AUP1 OAZ1 MYBL2 MRPL51 HNMT TKT DDIT3 PTRHD1 IDO1 RTRAF AZIN1 SERPINB1 TNFRSF12A ITGAE CFD IDH2 ATP2B1 TRIB1 NAA20 LIMD2 CUX1 ACOT13 RASSF2 SNRPE SHROOM3 HSPA6 MT-ND2 MIEN1 PLP2 RBIS RNF5 CLDN7 TSPAN3 SERPINF1 MARCKSL1 KRT7 GNLY CANX BCL2A1 MDH2 MDH1 PTCRA GPR171 TUBB2A BIRC3 MSR1 YIPF3 MIDN AQP3 BRI3 SRSF3 RILPL2 FGFBP2 CASP1 CD47 DUSP6 CST7 TCL1A GLRX GLS TCEAL9 RAB10 PLIN2 ZRANB2 FCER2 CALR PPIB FAM89A CCDC47 MAP1A HBEGF ARL6IP1 UNC93B1 ADAM17 PCBP2 GLIPR1 CBFA2T3 TMEM176B CLIC6 ZNF281 PRDX1 NOS2 TOP1 ATP5F1B DUSP23 TOMM7 ATP5MG PCBD1 LAP3 CSF2RA CCL5 HCAR2 ANXA1 VAMP5 GNL3 FLT3LG TAP2 MTPN CD4 ANAPC16 NICOL1 DAB2 GPCPD1 PPIF HLA-DQB1 GGCX RIPOR2 RAB11FIP1 PSME1 DUSP1 CORO1C PPP1R10 PTPRE HAX1 CHMP2A CORO1A MT-ND1 SPCS2 EVL APEX1 PPP2R5C PTPN1 YPEL5 CENPF SARAF THBS1 HNRNPA3 ORC4 CPD ATP6V0B EIF4A1 RBP4 SEC61G PRELID1 POR LAMTOR1 NUCKS1 MT-CO1 ATP6AP1 TMEM14C LAMP5 DDX24 GAA MYBL1 ATP6V1G1 ATRX CARD16 CLINT1 LSP1 GRB2 JAML PLAUR ITGB1 DYNLRB1 POLR2F MYLIP SSR2 TNFRSF21 MGST1 CLIC3 LENG8 CYBB TAF7 TAGLN2 CCT5 CXCR4 EREG HEXB NUDT22 ACOT7 POU2AF1 ADISSP TSPAN4 EZR LMAN1 IFT57 LILRB4 ANAPC11 TMED10 CD300E PHB1 CLEC2B CD24 ARL6IP4 ALDH1A1 LYN ERP29 C5AR1 PARP1 ADAM28 ZFAT SFTPC HBB RNF213 CYTIP GLO1 SLC7A7 NUFIP2 PSMA3 MUC1 RPSA2 PLXDC2 RPS17 MACROH2A1 NUCB1 PDZK1IP1 ERRFI1 CDC42EP1 DDIT4 MDK N4BP2L1 H1-2 VSIR C1orf162 ATP5MJ LAMTOR5 HSPA1A PRDX3 SLPI ATP5MC1 TCIM TUFM SET LGALS3 PKM APOC1 FLNA SUSD2 BLK MARCKS POMP C12orf75 HEXIM1 SULT1A1 ATP1A1 LILRA4 ZFP36L1 CXCL14 FCGR3A EIF3F SPINK1 DDX17 SNX10 IER3 CYB561A3 BLVRB ZFAND2A BDP1 OSCAR KIR2DL4 MSLN ILF2 ATP5PD IFI30 NAPA STXBP2 RAP1B BTG1 RNF144B MXD1 TNFRSF1B APP PPP2R2A DAD1 MTDH PDE4B PTPMT1 FXYD3 PRRC2C SLC25A3 MS4A15 ATRAID CLDN4 EID1 CTSH CEACAM6 CD27 SFTA2 TAP1 NDUFS5 CREB3L2 SP110 MZT2B GNS UBE2S ATF4 PTGDS CPVL JTB AGR3 ABCC3 SCP2 POLR2H DEPP1 UCP2 NDUFB9 SYAP1 REEP5 LAMTOR4 CIAO2B EML4 SLC7A5 PELI1 DBI MT-ND5 GAB1 OCIAD1 S100A13 BCAP31 COBLL1 METTL26 CYP27A1 BHLHE40 ARID4B FBP1 MRPS6 CKB TAMALIN SRI ATP5MC3 TREM1 SIVA1 REL IER5 PET100 KRT19 TPR RESF1 PRDX4 VSIG4 INSR ETS2 RHOC BST2 HLA-DRB4 ATP5ME FCGRT SEM1 EDF1 PIK3CG RGS10 PTPRS PSMB6 KRT10 C19orf33 SELENOW CD164 EI24 CCND3 IGFLR1 SAP18 LSM6 OSTF1 TMEM219 RPS6KA4 OTULINL NAPSA DEK CCT3 ANKRD44 PEPD DNAJA4 HOPX EIF6 CD84 PNN SEC61B MS4A4A CD93 CDC42 OR4D9 MGLL DBNL UBL5 BRK1 MZT2A RANBP1 ANXA5 RACK1 FAM13A HSP90B1 FKBP2 DNMT1 CFLAR AP2S1 SELENOF MT-ND6 NCEH1 ATOX1 C19orf53 TMBIM4 SRSF9 LAMP1 MT-ND4L GSN RER1 IFNAR2 PLPP2 SERTAD1 TMEM59 CAST SMIM3 SDC4 PLBD1 RBM25 DHRS7 SERPING1 UQCRH CMC1 SPAG9 BCAM TREM2 TXNDC17 IL17RA SBDS ZNF331 CLU NRP1 SELENOS CD59 SNU13 SLC11A1 ID1 GUK1 SELL SCPEP1 CXCL3 LUC7L3 ENSA FIS1 TUBB4B TSTD1 SCGB3A2 MALL MT-ATP8 TALDO1 TSPYL2 PDIA3 GDF15 SOD1 INHBA SLFN5 CCL18 ABHD5 CD19 ARHGAP18 MYCBP2 LY6E SSR4 NDUFA13 UPP1 SAMHD1 NR4A1 MANF KMT2A SOX4 CTSC IL1B NET1 LAMTOR2 SEL1L3 CXCL1 CPM CCDC69 BRD2 TSPO LST1 CHMP5 MT-ND4 SCAF11 LGALS2 NUSAP1 MBP PCNA TSC22D1 FN1 CSNK1A1 SELPLG PHPT1 MRPL12 CEMIP2 STMN1 SLC34A2 RPS10 HMGN2 GADD45A TMED5 CXCL16 AKAP13 TMX1 MARCHF1 S100A16 MRPS21 ACER3 PSMA7 ACTR2 DERL3 IKZF1 EGR1 IFITM1 TRAPPC1 YIF1A KLRC3 RND1 TRAM1 TMPO ARHGAP4 CIB1 CTSA BTF3 SLC25A39 TGOLN2 HBA1 PTPRC H1-3 PFDN5 PMEPA1 ADD3 POLR2L DUT TRIM22 MAP1LC3B ACTR3 ELOVL5 SF3B6 RNASE1 SLC25A5 VAMP8 ST3GAL5 UQCR10 OGT CREG1 ANKRD12 SVIL PSMB1 ELOC CLTA IMPDH2 GABARAPL2 CTSD TCEA1 ALOX5 CD36 AREG PRMT2 NHSL2 REX1BD PARP10 GNB2 UQCC2 ROMO1 DLC1 KRT18 NDUFB1 CNPY3 ANKRD28 CD52 SLC44A2 WDR45B TYMS U2AF1 RRBP1 ATP1B1 PACSIN1 TCF25 DNAJA1 YWHAQ LPCAT1 RABGAP1L IRF2BP2 FCMR VPS13C ZDHHC9 BCLAF1 MS4A7 GEM FLRT3 FMO5 SLC2A3 THEMIS TACSTD2 RNF19A ATP5MC2 VMO1 SLC15A4 CX3CR1 ATP11A NPL MBIP GOLM1 NDUFV2 YWHAH BAX NDUFC2 FOS LDHB ZDHHC17 DST ADAMTSL4 PECAM1 CDK2AP2 IL6ST PLA2G7 HLA-DPB1 NIPBL MYH9 SLC16A3 BAZ1A WFDC2 CD7 H4C3 ATP6V0C GOLGA4 RPS27L BANK1 TMEM14B CEBPD LILRB2 HES1 CARHSP1 GSAP ARPC5 HINT1 ARL6IP5 FLNB COXFA4 PLEK IFI27 MRC1 ADAM10 BTG2 NDUFA1 GIMAP5 SMARCB1 CEP350 COMMD6 RAB34 AGPAT2 LTB F11R RETN CYBA MYDGF FCRLA RPN2 VMP1 C12orf57 CAPN8 TMEM147 PPARG IFRD1 SOD2 COX7A2 ANXA11 RBX1 LDAF1 HEXA ARF4 PLTP TOMM6 EPB41 ERBIN SDC1 SEPTIN1 SLC5A3 HLA-DPA1 RSBN1L ERP44 SLCO2B1 WSB1 EIF3K SGMS2 TIMP1 NDUFB7 MCL1 LAMB3 DAZAP2 FOSB JPT1 VPS29 IFITM3 NAXE SELENOP LTA4H OCLN HMGCS1 EFNA1 PON2 H1-0 ATP5PO HCK NOSIP IRF7 TRPV2 FUS CNBP H2AZ2 NCF1

Column: 40364_2025_756_MOESM2_ESM.xlsx-Table_S4-inhibitor_recombinant_protein
Genes (7): CXCR2 CXCR4 CXCR1 CXCL10 CCL5 CXCL2 CXCL14

Column: 40364_2025_756_MOESM2_ESM.xlsx-Table_S5-antibody_for_FC
Genes (24): ITGAX IL2 CXCR1 CD274 ITGAM IL17A IFNG NCR1 CXCR4 PTPRC MRC1 HAVCR2 TIGIT IL1B IL10 CD86 ITGA2 CXCR2 TNF ENTPD1 CD27 ITGAE NT5E CD8A

Column: 40364_2025_756_MOESM2_ESM.xlsx-Table_S5-antibody_for_mIF_and_IHC
Genes (7): NLRP4 NOS2 TIGIT CD8A CD86 NAMPT TNF

Column: 40364_2025_756_MOESM2_ESM.xlsx-Table_S6-M1omega
Genes (14): NFKBIA S100A8 PPP1R15A CCL2 G0S2 TNF CXCL1 CXCL2 NOS2 CCRL2 CXCR2 IL1B S100A9 TNFSF9

Column: 40364_2025_756_MOESM2_ESM.xlsx-Table_S6-IFN-TAMs
Genes (30): IFIT1 IRF1 CCL8 IFI44L IRF7 IFI6 CXCL2 CXCL11 TNFSF10 LAMP3 IFIT2 CXCL1 CXCL3 CXCL10 CCL4 IFITM1 CD274 CASP2 CCL2 PDCD1LG2 ISG15 IFIT3 CD40 CD38 IFITM3 CCL7 CASP1 CXCL9 CCL3 IDO1

Column: 40364_2025_756_MOESM2_ESM.xlsx-Table_S6-Inflam-TAMs
Genes (24): IL1RN IL1B CCL5 CXCL2 CCL4 CXCL8 CXCL3 CCL3 CXCL1 KLF2 CCL3L1 IL6 S100A9 CXCL5 INHBA CCL2 CCL20 KLF6 G0S2 CCL4L2 S100A8 CCL3L3 PMAIP1 NEDD9

Column: 40364_2025_756_MOESM2_ESM.xlsx-Table_S6-LA-TAMs
Genes (33): RNASE1 NR1H3 APOC1 C1QB MRC1 SPARC F13A1 LPL ATF1 MMP9 TFDP2 SPP1 NRF1 MMP12 CD36 NUPR1 CCL18 ZEB1 CD163 TREM2 CHI3L1 IRF3 FABP5 GPNMB PLA2G7 ACP5 MMP7 FOLR2 LIPA CD63 C1QC C1QA LGALS3

Column: 40364_2025_756_MOESM2_ESM.xlsx-Table_S6-Reg-TAMs
Genes (19): CD40 CD80 CD86 TGFB2 CHIT1 ICOSLG CD274 HLA-A IL10 ITGA4 HLA-DQB1 HLA-C HLA-DQA1 HLA-DRA CX3CR1 HLA-DRB5 LGALS9 HLA-DRB1 MRC1

Column: 40364_2025_756_MOESM2_ESM.xlsx-Table_S6-Prolif-TAMs
Genes (14): TUBB STMN1 CCNA2 TYMS HMGB1 HMGN2 MKI67 H4C3 CDC45 TOP2A TUBA1B RRM2 H2AC13 CDK1

Column: 40364_2025_756_MOESM2_ESM.xlsx-Table_S6-RTM-TAMs
Genes (17): VCAM1 CD163 HLA-DRB1 CD74 CETP FOLR2 C1QB CCL7 VSIG4 MAF SLC40A1 CD5L MS4A7 HLA-DPB1 HLA-DPA1 C1QC C1QA

Column: 40364_2025_756_MOESM2_ESM.xlsx-Table_S6-ClassicalTIMs
Genes (44): MAFB NFKBIA CLEC12A CD36 LYZ THBS1 NR4A2 CXCR4 CCL4 CTSS MPEG1 CLEC11A SELL S100A8 S100A4 AREG LGALS2 S100A9 RGS2 NFKB1 S100A6 CX3CR1 LY6G6C FOS JUNB NR4A1 ITGAM NLRP3 OSM S100A13 CSF1R MAF FCN1 S100A12 CEBPD FTH1 CD300E PTGS2 CXCR2 EGR1 IL1B CXCL2 VCAN CD14

Column: 40364_2025_756_MOESM2_ESM.xlsx-Table_S6-NKomega_signature_derived_from_mFC_panel
Genes (8): IL2RG PDCD1 KLRD1 PRF1 CCR5 GZMB IFNG TIGIT

Column: 40364_2025_756_MOESM2_ESM.xlsx-Table_S8-Unnamed_1
Genes (32): CXCL10 IFNAR1 CXCL1 CXCR1 STAT1 CXCL2 IRF2 CCR5 ACKR3 STING1 CXCL14 CXCL13 IL1B CXCR3 IRF3 IL7 CXCL3 CXCL9 CXCL12 CXCR4 CXCR5 IFNA4 NLRP4 IRF7 CCL5 CXCR2 IL7R TNF STAT2 IFNB1 NLRP3 CCRL2

Column: 40364_2025_756_MOESM2_ESM.xlsx-Table_S9-marker
Genes (18): CD36 CCL18 XCL1 FABP5 GPR183 TIGIT CX3CR1 CCL4L1 ZNF90 PTGDS LGMN SPP1 KLRF1 FOSL2 CD48 ITGA4 PPARG NOS2
